Paper: PMC9695227
Gene lists read by software from the paper's tables and supplementary files (Rummagene). Names were converted to human gene symbols, whatever the organism studied; row order is not kept.

Column: iovs-63-12-27.pdf-2-DYM
Genes (6): RBM27 ACACB PRKCE VPS13D VEZT AKAP13

Column: iovs-63-12-27.nxml--Host_Gene
Caption: results (P < 0.05). hsa_circ_0004222 was upregulated, and other circRNAs were downregulated (Fig. 3). **Table 3**  The Validated CircRNAs Ranked by Fold ChangeDYMVEZTAKAP13RBM27ACACBPRKCEVPS13D
Genes (7): VPS13D ACACB PRKCE DYM AKAP13 RBM27 VEZT
